Paper: PMC12422824 (part 2 of 6)
Source: Rummagene, which extracts columns of genes from supplementary tables. Genes are given as human symbols even where the study used another organism, and not in the table's order.

Column: aging-17-8-206292-s003.xls-Table_S2d-Unnamed_1
Genes (579): A1BG A2M ABI3BP ABRACL ACAN ACLY ACTB ACTN1 ACTR2 ACTR3 ADAM10 ADAMDEC1 ADD2 ADGRF5 ADGRG6 ADIPOQ AFM AGRN AGT AHSG ALAD ALB ALDOA ALOX12 AMBP AMY2B ANG ANGPTL6 ANGPTL8 ANK1 ANO6 ANPEP ANTXR1 ANTXR2 ANXA11 ANXA4 ANXA7 APCS APEH APLP1 APMAP APOA1 APOA2 APOA4 APOA5 APOB APOC1 APOC3 APOC4 APOD APOE APOF APOH APOL1 APOM APP ARHGDIB ARPC1B ARPC2 ARPC3 ARPC5 ASPN ATP2A3 ATRN AZGP1 B2M BASP1 BCHE BIN2 BPIFB1 BSG C1QA C1QB C1QC C1QTNF3 C1R C1RL C1S C1orf56 C2 C3 C4A C4B C4BPA C4BPB C5 C6 C7 C8A C8B C8G C9 CA1 CA2 CALR CAMP CAP1 CAPNS1 CAPZA1 CAPZA2 CAPZB CAT CAVIN2 CCT2 CCT3 CCT4 CCT5 CCT6A CCT7 CCT8 CD14 CD151 CD226 CD248 CD36 CD44 CD47 CD53 CD55 CD59 CD5L CD9 CDC42 CDH5 CEMIP CES1 CETP CFH CFHR1 CFHR2 CFHR4 CFHR5 CFI CFL1 CFP CLEC1B CLEC3B CLIC1 CLIC4 CLINT1 CLTA CLTC CLU CNDP1 CNN2 COL18A1 COL1A1 COL1A2 COL2A1 COL4A1 COL4A2 COL6A1 COL6A2 COL6A3 COLEC10 COLEC11 COMP CORO1A CORO1B CORO1C COTL1 CP CPB2 CPN1 CPN2 CRISP3 CRTAC1 CTSG CYFIP1 DBH DBNL DCD DCTN2 DEFA1 DIAPH1 DMTN DNM1L DPYSL2 DSTN ECE1 ECM1 EFEMP1 EHD1 EHD3 EMILIN1 ENO1 EPB41 EPB42 EPX F10 F11 F11R F12 F13A1 F13B F2 F5 F7 F8 F9 FAM151A FAT1 FBLN1 FBN1 FCER1G FCGBP FCN1 FCN2 FCN3 FERMT3 FETUB FGA FGB FGFBP2 FGG FGL1 FHL1 FHOD1 FKBP1A FLNA FLOT1 FLOT2 FN1 FSTL1 FYB1 G6PD GANAB GAPDH GC GDI1 GDI2 GLIPR2 GNAI2 GNAQ GNAZ GNB1 GNB2 GNB4 GNG11 GNG5 GOLM1 GP1BA GP1BB GP5 GP6 GP9 GPI GPLD1 GPX1 GPX3 GRB2 GSN GSTO1 GSTP1 H4C1 HABP2 HBA1 HBB HBD HBG1 HEG1 HGFAC HLA-A HLA-B HMCN1 HMCN2 HP HPR HPX HRG HRNR HSP90AA1 HSP90AB1 HSP90B1 HSPA5 HSPA8 HSPB1 HSPG2 HTRA1 ICAM1 ICAM2 ICAM3 IGFALS IGFBP3 IGLL1 IGLL5 ILK INHBC INHBE ITGA11 ITGA2 ITGA2B ITGA5 ITGA6 ITGB1 ITGB2 ITGB3 ITIH1 ITIH2 ITIH3 ITIH4 ITLN1 JAM3 JCHAIN KCTD12 KIF2A KLKB1 KNG1 KRT1 KRT10 KRT14 KRT16 KRT2 KRT5 KRT6C KRT9 LAMA2 LAMB1 LAMB2 LAMC1 LAMTOR1 LBP LCAT LDHA LDHB LDLR LGALS3 LGALS3BP LGALSL LIMS1 LMAN2 LMNB1 LOC102723407 LOC102724971 LPA LRG1 LRP1 LTBP1 LTF LUM LY6G6F LY96 LYN MAPRE2 MARCO MASP1 MASP2 MBL2 MFGE8 MIF MMRN1 MMRN2 MPP1 MSN MST1 MTPN MTTP MUC1 MUC2 MUC5B MVP MYCT1 MYH9 MYL6 MYL9 MYO18A NAP1L1 NBEAL2 NCKAP1L NHERF1 NID1 NOTCH1 NOTCH2 NOTCH3 NRGN NUCB1 OIT3 ORM1 ORM2 P4HB PACSIN2 PARK7 PARVB PCBP1 PCMT1 PCSK6 PCSK9 PCYOX1 PDCD10 PDCD6 PDCD6IP PDIA3 PEAR1 PECAM1 PF4 PF4V1 PFKL PFKP PFN1 PGD PGK1 PGLYRP2 PI16 PIGR PKD1 PKHD1L1 PKLR PKM PLA2G7 PLEC PLEK PLG PLTP PLXDC2 PLXNB2 PNP PODXL PON1 PON3 POSTN PPBP PPIA PPIB PRDX1 PRDX2 PRDX6 PRG2 PRG4 PRKAR1A PRKCB PROS1 PRPS2 PSMA1 PSMA4 PSMA6 PSMA7 PTPRB PTPRC PTPRJ PTPRZ1 PTX3 PXDN PYGB PZP RAB10 RAB14 RAB1B RAB21 RAB27B RAB5C RAB6B RAB7A RAB8A RAC1 RAC2 RALB RAN RAP1B RAP2B RASA3 RASGRP2 RBP4 RELN RHOA ROCK2 RSU1 S100A4 S100A7 S100A8 S100A9 SAA1 SAA2 SAA2-SAA4 SDCBP SELL SELP SELPLG SEPTIN11 SEPTIN5 SEPTIN6 SEPTIN7 SERPINA1 SERPINA10 SERPINA3 SERPINA4 SERPINA5 SERPINA6 SERPINA7 SERPINB1 SERPINC1 SERPIND1 SERPINF1 SERPINF2 SERPING1 SFTPD SH3BGRL3 SHBG SLC2A1 SLC2A3 SLC44A1 SLC4A1 SNAP23 SNCA SORD SPARCL1 SPP2 SPTA1 SPTB SPTBN1 SRC SRGN SRI SSC5D ST6GALNAC1 STEAP3 STOM STX11 STX7 STXBP2 SUSD1 SVEP1 SYTL4 TAGLN2 TALDO1 TAOK3 TCP1 TF TFPI TFRC TGFB1 TGFBI TGM2 THBS1 THBS3 THBS4 TKT TLN1 TMSB4X TNC TNN TNXB TPI1 TPM1 TPM3 TPM4 TPP2 TRIM58 TSPAN9 TTR TTYH3 TUBA1B TUBA1C TUBA4A TUBA8 TUBB TUBB1 TUBB4B TXN TXNDC5 TYMP UBE2V1 UGP2 UNC13D VASP VCAM1 VCAN VCL VCP VNN1 VTN VWF WDR1 YWHAB YWHAE YWHAG YWHAH YWHAQ YWHAZ ZYX

Column: aging-17-8-206292-s003.xls-Table_S2e-Unnamed_1
Genes (1932): A1BG A2M ABCB4 ABCB6 ABCC1 ABCC3 ABCC4 ABCE1 ABHD14A ABHD14B ABHD16A ABI1 ABI3BP ABLIM1 ABRACL ACAN ACAT2 ACE ACHE ACLY ACO1 ACOT7 ACP1 ACP2 ACP5 ACSL4 ACTB ACTG1 ACTN1 ACTN4 ACTR1A ACTR1B ACTR2 ACTR3 ACVR1 ADAM10 ADAM15 ADAMDEC1 ADAMTS13 ADAMTSL2 ADAMTSL4 ADCY6 ADD1 ADD2 ADD3 ADGRD1 ADGRF5 ADGRG1 ADGRG6 ADGRL4 ADH4 ADH5 ADIPOQ ADISSP ADRA2A ADRM1 ADSL AFG2B AFM AGR3 AGRN AGT AHCY AHNAK AHSG AIP AK1 AKAP12 AKAP19 AKR1A1 AKR7A2 ALAD ALB ALCAM ALDH16A1 ALDH1A1 ALDH9A1 ALDOA ALDOB ALDOC ALOX12 ALOX5 ALPI ALPL AMBP AMDHD2 AMOTL1 AMPD2 AMPD3 AMY1A AMY2A AMY2B ANG ANGPT1 ANGPTL2 ANGPTL3 ANGPTL6 ANGPTL8 ANK1 ANKFY1 ANKRD28 ANO6 ANPEP ANTXR1 ANTXR2 ANXA1 ANXA11 ANXA2 ANXA3 ANXA4 ANXA5 ANXA6 ANXA7 AOC3 AP1B1 AP1M1 AP2A1 AP2B1 AP2M1 APCS APEH APLP1 APMAP APOA1 APOA2 APOA4 APOA5 APOB APOBR APOC1 APOC3 APOC4 APOD APOE APOF APOH APOL1 APOL2 APOM APP APPL1 APPL2 APRT AQR ARCN1 ARF4 ARF6 ARG1 ARHGAP1 ARHGAP18 ARHGAP45 ARHGAP6 ARHGDIA ARHGDIB ARHGEF12 ARHGEF7 ARL6IP5 ARL8B ARMH4 ARPC1B ARPC2 ARPC3 ARPC5 ARRB1 ARRDC1 ARSG ART4 ASAP1 ASAP2 ASL ASPN ASS1 ATG9A ATIC ATL3 ATP1A1 ATP1B2 ATP1B3 ATP2A2 ATP2A3 ATP2B4 ATP2C1 ATP5F1A ATP5F1B ATP6AP1 ATP6AP2 ATP6V0A1 ATP6V0D1 ATP6V1A ATP6V1B2 ATP6V1E1 ATP7A ATRN AZGP1 AZU1 B2M B3GNT2 B3GNT5 B3GNT8 BAG2 BAIAP2 BANF1 BASP1 BAX BCAM BCHE BCR BGN BHMT BID BIN2 BKGD BLMH BLTP2 BLVRA BLVRB BMP1 BOLA2 BPGM BPIFB1 BRK1 BROX BSG BST1 BST2 BTD BTK C16orf54 C1QA C1QB C1QC C1QTNF3 C1QTNF5 C1QTNF9 C1R C1RL C1S C1orf116 C1orf198 C1orf56 C2 C3 C4A C4B C4BPA C4BPB C5 C5AR1 C6 C7 C8A C8B C8G C9 CA1 CA11 CA2 CA4 CAB39 CACNA2D1 CAD CADM1 CALCOCO1 CALCRL CALD1 CALHM5 CALML5 CALR CAMK2B CAMK2D CAMK2G CAMP CAND1 CANX CAP1 CAPN1 CAPN2 CAPN5 CAPNS1 CAPZA1 CAPZA2 CAPZB CARM1 CASP14 CASP3 CASP6 CASS4 CAST CAT CAVIN2 CBR1 CCAR2 CCDC142 CCDC91 CCL18 CCM2L CCN2 CCN5 CCT2 CCT3 CCT4 CCT5 CCT6A CCT7 CCT8 CD101 CD109 CD14 CD151 CD163 CD177 CD2 CD226 CD247 CD248 CD27 CD2AP CD34 CD36 CD37 CD38 CD3D CD3E CD4 CD40 CD44 CD46 CD47 CD48 CD5 CD53 CD55 CD58 CD59 CD5L CD6 CD63 CD69 CD81 CD82 CD84 CD8A CD9 CD93 CD99 CD99L2 CDA CDC37 CDC42 CDC42BPB CDC42SE1 CDC50A CDH1 CDH13 CDH19 CDH23 CDH5 CDHR2 CDHR5 CDK2 CDSN CEACAM1 CEACAM8 CELA2A CELF2 CELSR1 CELSR2 CEMIP CES1 CES2 CETP CFD CFH CFHR1 CFHR2 CFHR3 CFHR4 CFHR5 CFI CFL1 CFP CHAMP1 CHL1 CHMP2A CHMP2B CHMP4B CHMP5 CHMP6 CHP1 CHST13 CIB1 CIDEB CILP CILP2 CKAP5 CKB CKMT1A CLCA1 CLCN3 CLDN3 CLDN5 CLEC11A CLEC1B CLEC3B CLIC1 CLIC4 CLIC5 CLINT1 CLIP1 CLIP2 CLTA CLTB CLTC CLU CMIP CMPK1 CNDP1 CNDP2 CNN2 CNOT1 CNOT12 CNP CNPY3 CNPY4 CNTN1 CNTN3 COG4 COL11A2 COL12A1 COL14A1 COL15A1 COL16A1 COL18A1 COL1A1 COL1A2 COL28A1 COL2A1 COL3A1 COL4A1 COL4A2 COL4A5 COL5A1 COL5A2 COL6A1 COL6A2 COL6A3 COL6A5 COL6A6 COLEC10 COLEC11 COMP COMT COPA COPB1 COPB2 COPE COPS6 CORO1A CORO1B CORO1C COTL1 CP CPB2 CPN1 CPN2 CPNE1 CPNE3 CPPED1 CPQ CPS1 CR1 CR2 CRELD1 CRIP2 CRISP3 CRISPLD2 CRK CRKL CRP CRTAC1 CRYZL1 CS CSE1L CSF1 CSK CSNK2A1 CSNK2A2 CSNK2B CSPG4 CSRP1 CST3 CSTB CTBS CTDSP1 CTDSPL CTSA CTSB CTSC CTSD CTSG CTSS CTSW CTSZ CTTN CTTNBP2 CUL2 CUL3 CUTA CXCR4 CYB5R3 CYBRD1 CYCS CYFIP1 CYFIP2 CYRIB CYTH2 DAAM1 DAB2 DAPP1 DARS1 DBH DBI DBNL DCAF7 DCD DCN DCTN1 DCTN2 DCTN3 DCTN4 DCXR DDAH2 DDB1 DDI2 DDOST DDX3X DEF6 DEFA1 DENND3 DENR DERA DHX40 DIAPH1 DMBT1 DMKN DMTN DNAJA1 DNAJA2 DNAJB2 DNAJB4 DNAJC13 DNAJC3 DNAJC7 DNASE1 DNM1 DNM1L DNM2 DNPEP DOCK10 DOCK5 DOCK8 DOK2 DOK3 DPP3 DPP4 DPYSL2 DSC1 DSG1 DSG2 DSP DSTN DUSP3 DYNC1H1 DYNC1I2 DYNC1LI1 DYNLL1 EBI3 ECE1 ECM1 ECM2 EEA1 EEF1A2 EEF1D EEF1G EEF2 EFEMP1 EFEMP2 EFNB1 EHD1 EHD3 EHD4 EIF2S1 EIF2S3 EIF3A EIF3B EIF3D EIF3E EIF3H EIF3I EIF3K EIF3L EIF4A1 EIF4G1 ELMO1 ELOC EMILIN1 EMILIN2 EMILIN3 EML2 EML3 ENDOD1 ENG ENO1 ENO2 ENPP7 ENTPD5 EPB41 EPB41L2 EPB41L3 EPB42 EPHX1 EPRS1 EPS15 EPS15L1 EPS8 EPX ERAP1 ERBIN ERMAP ERN1 ERP44 ESAM ESD ESYT1 ESYT2 ETF1 EVA1B EXOC1 EXOC5 EXOC7 EXOSC2 EXT1 EXTL2 EZR F10 F11 F11R F12 F13A1 F13B F2 F2R F5 F7 F8 F9 FABP4 FABP5 FAH FAHD2A FAM120A FAM151A FAM177A1 FAM234A FAM234B FAM3C FAP FARSA FASN FAT1 FAT2 FAT4 FBLN1 FBLN2 FBLN7 FBN1 FCAMR FCER1G FCGBP FCGR2A FCGR3A FCGR3B FCMR FCN1 FCN2 FCN3 FDPS FERMT3 FETUB FGA FGB FGFBP2 FGG FGL1 FGL2 FHAD1 FHIP1B FHIP2A FHL1 FHOD1 FIBCD1 FKBP15 FKBP1A FKBP3 FLG FLG2 FLII FLNA FLNB FLNC FLOT1 FLOT2 FN1 FN3K FNBP1L FOLH1 FOLR2 FOXP1 FREM2 FRMD4B FSCN1 FSTL1 FTH1 FTL FURIN FYB1 FYCO1 FYN G6PD GABARAPL2 GAL3ST4 GALC GALK1 GALNT2 GANAB GAPDH GART GBE1 GC GCA GCLC GDF2 GDI1 GDI2 GET4 GGA1 GGH GGT1 GGT5 GIPC1 GIT1 GLG1 GLIPR2 GLO1 GLOD4 GLRX GLUD1 GLUL GMFG GMPPA GMPPB GMPR GMPR2 GNA13 GNAI2 GNAI3 GNAQ GNAS GNAZ GNB1 GNB2 GNB4 GNG10 GNG11 GNG12 GNG2 GNG5 GNPDA2 GNPTG GOLGA3 GOLGA4 GOLGA7 GOLM1 GOLM2 GP1BA GP1BB GP5 GP6 GP9 GPC1 GPC4 GPI GPLD1 GPRC5B GPRC5C GPS1 GPT GPX1 GPX3 GPX4 GRAP2 GRB2 GRHPR GRIPAP1 GRK2 GRK5 GRK6 GRN GSDMA GSN GSPT1 GSR GSS GSTM3 GSTO1 GSTP1 GTF3C3 GTPBP2 GYPC GYS1 GZMM H1-5 H2AC21 H4C1 H6PD HABP2 HAGH HAMP HAPLN1 HARS1 HBA1 HBA2 HBB HBD HBG1 HBG2 HDAC6 HDGF HDHD2 HEBP2 HECTD1 HECTD3 HECTD4 HEG1 HGFAC HGS HHIP HLA-A HLA-B HLA-C HLA-DPB1 HLA-DRB1 HLA-DRB3 HMCN1 HMCN2 HNRNPA1 HNRNPA2B1 HNRNPC HNRNPK HNRNPU HOOK3 HP HPR HPRT1 HPSE HPX HRG HRNR HSD17B4 HSP90AA1 HSP90AB1 HSP90B1 HSPA4 HSPA5 HSPA8 HSPA9 HSPB1 HSPD1 HSPE1 HSPG2 HTATIP2 HTN3 HTRA1 HTT HUWE1 HYAL1 HYCC1 HYOU1 IARS1 ICAM1 ICAM2 ICAM3 IDH1 IFI35 IFITM1 IGF2 IGF2BP2 IGF2R IGFALS IGFBP2 IGFBP3 IGFBP4 IGFBP5 IGFBP6 IGFBP7 IGL IGLL1 IGLL5 IGSF8 IHH IKBKG IL18 IL1R2 IL1RAP IL6ST ILK IMPDH2 INF2 INHBC INHBE INPP5A IPO5 IQGAP2 IRAK1BP1 ISLR ISOC1 IST1 ITGA1 ITGA11 ITGA2 ITGA2B ITGA3 ITGA4 ITGA5 ITGA6 ITGA7 ITGAL ITGAM ITGAV ITGB1 ITGB2 ITGB3 ITGB5 ITIH1 ITIH2 ITIH3 ITIH4 ITIH5 ITLN1 ITM2B JAG1 JAK1 JAK2 JAM2 JAM3 JCHAIN JMJD6 JUP KALRN KANK2 KCNN4 KCTD12 KEL KIAA0513 KIAA1549 KIF2A KIF5B KLKB1 KNG1 KPNB1 KPRP KRAS KRT1 KRT10 KRT14 KRT16 KRT17 KRT2 KRT33A KRT36 KRT5 KRT6A KRT6B KRT77 KRT78 KRT8 KRT82 KRT9 KRTDAP KTN1 L1CAM LAMA2 LAMA3 LAMA4 LAMA5 LAMB1 LAMB2 LAMB3 LAMC1 LAMC2 LAMC3 LAMP1 LAMP2 LAMTOR1 LAMTOR3 LAMTOR4 LAMTOR5 LAP3 LASP1 LBP LCAT LCK LCN2 LCP1 LCP2 LDHA LDHB LDLR LFNG LGALS1 LGALS3 LGALS3BP LGALS7 LGALS9 LGALSL LGMN LHFPL2 LIMS1 LIN54 LIPC LIPG LMAN1 LMAN2 LMNA LMNB1 LNPEP LOC102723407 LOC102724971 LPA LPL LPP LRBA LRG1 LRP1 LRRC32 LRRC57 LRSAM1 LSM3 LSP1 LSR LTA4H LTB4R LTBP1 LTF LUM LXN LY6G6F LY96 LYN LYPLA1 LYPLAL1 LYVE1 LYZ M6PR MACF1 MADCAM1 MADD MAGED2 MAMDC2 MAN1A1 MAN2A1 MAN2A2 MAN2C1 MANF MAP1A MAP2K2 MAP3K5 MAPK1 MAPK14 MAPK1IP1L MAPRE1 MAPRE2 MARCHF8 MARCKSL1 MARCO MASP1 MASP2 MATN2 MAVS MBL2 MBLAC2 MBP MCAM MDH1 MDH2 MEGF8 MEGF9 MEP1A METRNL MFAP4 MFAP5 MFGE8 MFSD12 MGAT1 MGAT4B MGLL MGP MIF MINDY1 MINPP1 MLEC MLST8 MME MMP2 MMP9 MMRN1 MMRN2 MOGS MPL MPO MPP1 MPST MRC1 MRC2 MSN MST1 MTAP MTHFD1 MTPN MTSS1 MTTP MUC1 MUC16 MUC2 MUC20 MUC5AC MUC5B MUC6 MUCL1 MVP MXRA5 MYBBP1A MYCBP2 MYCT1 MYDGF MYH9 MYL4 MYL6 MYL9 MYLK MYO18A MYO1C MYO1G MYOC NADSYN1 NAGLU NANS NAP1L1 NAP1L4 NAPA NAPG NAPRT NAT10 NAXD NBEAL2 NCAM1 NCAN NCK2 NCKAP1 NCKAP1L NCKIPSD NDRG1 NECTIN1 NECTIN2 NEDD4 NEDD8 NEO1 NEXN NHERF1 NHERF2 NHLRC2 NID1 NID2 NIF3L1 NIT1 NME3 NOTCH1 NOTCH2 NOTCH3 NOTCH4 NOTUM NPC2 NPEPPS NPM1 NPTX1 NPTX2 NRAS NRBP1 NRGN NRP1 NSF NSUN5 NT5E NUCB1 NUCLEOLIN NUDCD2 NUDT5 NUMA1 NUMB NUP93 OAF OAS3 OIT3 OLA1 OLFM1 OLFM2 OLFM4 OLFML2B OLFML3 OPLAH ORAI1 ORM1 ORM2 OSTF1 OTUB1 P2RX1 P3H1 P4HB PA2G4 PABPC1 PABPN1 PACSIN2 PAFAH1B1 PAFAH1B2 PAICS PAK2 PAPLN PARK7 PARP4 PARVB PCBP1 PCBP2 PCDH12 PCDH18 PCDHGC3 PCMT1 PCOLCE PCSK6 PCSK9 PCYOX1 PCYOX1L PDAP1 PDCD10 PDCD6 PDCD6IP PDCL PDE3A PDE5A PDGFB PDGFRB PDIA3 PDIA4 PDIA5 PDIA6 PDLIM1 PDLIM5 PDLIM7 PDS5B PEAR1 PEBP1 PECAM1 PEF1 PEPD PF4 PF4V1 PFDN6 PFKL PFKM PFKP PFN1 PGAM1 PGD PGK1 PGLS PGLYRP1 PGLYRP2 PGM1 PGRMC1 PI16 PI4K2A PIGR PIN1 PIP PIP4K2A PITHD1 PKD1 PKHD1L1 PKLR PKM PKN1 PLA1A PLA2G12B PLA2G4A PLA2G7 PLAT PLCB3 PLD4 PLEC PLEK PLEKHF2 PLG PLIN1 PLIN4 PLOD1 PLP2 PLSCR1 PLTP PLVAP PLXDC1 PLXDC2 PLXNA4 PLXNB1 PLXNB2 PLXNB3 PM20D1 PNP PODXL PON1 PON3 POSTN PPA1 PPBP PPIA PPIB PPIP5K2 PPM1A PPM1F PPP1CA PPP1CB PPP1R12A PPP1R14A PPP1R7 PPP2R1A PPP2R2A PPP3CA PPP6C PPP6R1 PRDX1 PRDX2 PRDX4 PRDX5 PRDX6 PRG2 PRG3 PRG4 PRKAA1 PRKACA PRKACB PRKAR1A PRKAR2B PRKCA PRKCB PRKCD PRKCSH PRKDC PRKG1 PRNP PROC PROS1 PROZ PRPS1 PRPS2 PRPSAP1 PRPSAP2 PRR16 PRSS23 PRSS3 PRSS56 PRTN3 PRUNE1 PSAP PSMA1 PSMA2 PSMA3 PSMA4 PSMA5 PSMA6 PSMA7 PSMB1 PSMB10 PSMB2 PSMB3 PSMB4 PSMB5 PSMB6 PSMB7 PSMB9 PSMC1 PSMC2 PSMC3 PSMC4 PSMC5 PSMC6 PSMD1 PSMD11 PSMD12 PSMD13 PSMD14 PSMD2 PSMD3 PSMD4 PSMD5 PSMD6 PSMD7 PSMD9 PSME1 PSME2 PSTPIP2 PTBP1 PTGDS PTGES3 PTGFRN PTGS1 PTMA PTPN11 PTPN12 PTPN23 PTPN6 PTPRA PTPRB PTPRC PTPRCAP PTPRF PTPRG PTPRJ PTPRS PTPRZ1 PTTG1IP PTX3 PURA PVR PXDN PYCR3 PYGB PYGL PYGM PZP QSOX1 RAB10 RAB11B RAB13 RAB14 RAB18 RAB1A RAB1B RAB21 RAB27B RAB2A RAB31 RAB32 RAB33A RAB35 RAB37 RAB3GAP1 RAB4A RAB4B RAB5A RAB5B RAB5C RAB6A RAB6B RAB7A RAB8A RAB8B RABEP1 RABGEF1 RABIF RAC1 RAC2 RACK1 RAD23B RALA RALB RALGAPB RAN RANBP1 RANBP10 RAP1A RAP1B RAP1GAP2 RAP2B RARRES2 RARS1 RASA1 RASA3 RASAL3 RASGRP2 RBP4 RDH11 RDX RECK REEP5 REEP6 RELN RETN RFFL RFX7 RGCC RGS10 RGS18 RGS19 RGS6 RHAG RHBDF2 RHOA RHOC RHOF RHOG RIPOR2 RIPOR3 RNASE1 RNASE4 RNF11 RNF213 RNH1 ROCK1 ROCK2 RP2 RPA1 RPIA RPL11 RPL12 RPL13 RPL13A RPL14 RPL18 RPL18A RPL21 RPL28 RPL3 RPL30 RPL35A RPL38 RPL4 RPL6 RPL7 RPL7A RPL8 RPLP1 RPLP2 RPN1 RPS12 RPS13 RPS14 RPS16 RPS18 RPS2 RPS23 RPS3 RPS3A RPS4X RPS5 RPS6 RPS7 RPS8 RPSA RRAS RRBP1 RSU1 RTCB RTN3 RTN4 RUFY1 RUNDC3A RUVBL1 RUVBL2 S100A10 S100A11 S100A12 S100A4 S100A6 S100A7 S100A8 S100A9 S100P SAA1 SAA2 SAA2-SAA4 SACM1L SAR1A SBSN SCAMP2 SCARF1 SCGB3A1 SDCBP SDF4 SDK1 SDK2 SEC31A SELE SELENBP1 SELL SELP SELPLG SEMA7A SEPTIN11 SEPTIN5 SEPTIN6 SEPTIN7 SEPTIN9 SERBP1 SERPINA1 SERPINA10 SERPINA11 SERPINA3 SERPINA4 SERPINA5 SERPINA6 SERPINA7 SERPINB1 SERPINB12 SERPINB3 SERPINB6 SERPINB9 SERPINC1 SERPIND1 SERPINE2 SERPINF1 SERPINF2 SERPING1 SFTPB SFTPD SH3BGRL SH3BGRL2 SH3BGRL3 SH3GL1 SH3GLB1 SH3GLB2 SHBG SHH SHMT1 SIL1 SIT1 SKAP2 SLA2 SLC11A2 SLC16A1 SLC1A5 SLC22A23 SLC29A1 SLC2A1 SLC2A3 SLC2A4 SLC30A1 SLC38A10 SLC38A5 SLC3A2 SLC43A1 SLC44A1 SLC44A2 SLC45A1 SLC4A1 SLC6A4 SLC7A1 SLC7A5 SLFN14 SMIM1 SMTN SNAP23 SNAP29 SNCA SND1 SNED1 SNRPB SNRPD3 SNTB1 SNX12 SNX17 SNX18 SNX3 SNX6 SOD1 SOD2 SOD3 SORD SORL1 SORT1 SPARC SPARCL1 SPECC1 SPN SPON1 SPP2 SPPL2A SPTA1 SPTAN1 SPTB SPTBN1 SRC SRGN SRI SRM SSC5D ST13 ST3GAL6 ST6GAL1 ST6GALNAC1 ST8SIA4 STAB1 STAB2 STAM STEAP3 STIP1 STK10 STK24 STK26 STK38 STK4 STOM STRAP STRN STUB1 STX11 STX12 STX4 STX6 STX7 STX8 STXBP1 STXBP2 STXBP3 STXBP5 SULT1A1 SUSD1 SUSD3 SVEP1 SVIP SYK SYTL4 TAGLN2 TALDO1 TAOK1 TAOK3 TAPBP TARDBP TBCA TBCB TBCD TBXA2R TBXAS1 TC2N TCP1 TDRP TECPR1 TEK TESC TF TFF3 TFG TFPI TFRC TG TGFB1 TGFB1I1 TGFBI TGFBRAP1 TGM2 TGM3 THBS1 THBS2 THBS3 THBS4 TIMP1 TIMP3 TIPE2 TJP2 TKFC TKT TLN1 TLN2 TM9SF2 TMC6 TMC8 TMED10 TMEM109 TMEM9 TMEM9B TMOD1 TMOD3 TMSB10 TMSB4X TNC TNFAIP8 TNFSF10 TNIK TNN TNPO1 TNXB TOR3A TP53I3 TPD52L2 TPI1 TPM1 TPM2 TPM3 TPM4 TPP1 TPP2 TPT1 TRAF6 TREML1 TRIM21 TRIM25 TRIM58 TRPC4AP TRPC6 TSC22D4 TSG101 TSKU TSN TSPAN14 TSPAN15 TSPAN18 TSPAN2 TSPAN32 TSPAN33 TSPAN9 TTN TTR TTYH3 TUBA1A TUBA1B TUBA1C TUBA4A TUBA8 TUBB TUBB1 TUBB4B TUBG1 TWF2 TXN TXNDC5 TXNL1 TXNRD1 TYMP TYW5 UACA UBA1 UBA7 UBASH3B UBE2D3 UBE2L3 UBE2N UBE2O UBE2V1 UBE2V2 UBL4A UBR4 UFM1 UGGT1 UGP2 UMOD UNC13D UNC45A UROD USP14 USP15 USP8 USP9X UTRN VAMP7 VAMP8 VAPA VAPB VARS1 VASN VASP VAT1 VAV1 VCAM1 VCAN VCL VCP VIM VNN1 VNN2 VPS11 VPS13C VPS16 VPS18 VPS28 VPS29 VPS35 VPS37B VPS37C VPS45 VPS4B VSIR VTA1 VTI1B VTN VWF WARS1 WAS WASF2 WDFY1 WDR1 WDR26 WDR36 WDR37 WDR44 WDR81 WDR91 WNK1 XPNPEP1 XPNPEP2 XPO1 XPO7 YARS1 YES1 YWHAB YWHAE YWHAG YWHAH YWHAQ YWHAZ ZC3HAV1 ZDHHC5 ZFHX3 ZNF185 ZYX ZZEF1

Column: aging-17-8-206292-s003.xls-Table_S2f-Unnamed_1
Genes (1592): A1BG A2M ABCB4 ABCB6 ABCC4 ABCE1 ABHD14B ABHD16A ABI1 ABI3BP ABRACL ACAN ACAT2 ACE ACHE ACLY ACO1 ACOT7 ACP1 ACP5 ACSL4 ACTB ACTN1 ACTN4 ACTR1A ACTR1B ACTR2 ACTR3 ACVR1 ADAM10 ADAMDEC1 ADAMTS13 ADAMTSL2 ADAMTSL4 ADCY6 ADD1 ADD2 ADD3 ADGRF5 ADGRG1 ADGRG6 ADGRL4 ADH4 ADH5 ADIPOQ ADSL AFM AGR3 AGRN AGT AHCY AHNAK AHSG AIP AK1 AKAP12 AKAP19 AKR1A1 AKR7A2 ALAD ALB ALCAM ALDH16A1 ALDH1A1 ALDH9A1 ALDOA ALDOB ALDOC ALOX12 ALPI ALPL AMBP AMDHD2 AMOTL1 AMPD2 AMY1A ANG ANGPT1 ANGPTL2 ANGPTL3 ANGPTL6 ANGPTL8 ANK1 ANKFY1 ANKRD28 ANO6 ANPEP ANTXR1 ANTXR2 ANXA1 ANXA11 ANXA2 ANXA3 ANXA4 ANXA5 ANXA6 ANXA7 AOC3 AP1B1 AP2A1 AP2B1 AP2M1 APCS APEH APLP1 APMAP APOA1 APOA2 APOA4 APOA5 APOB APOBR APOC1 APOC3 APOC4 APOD APOE APOF APOH APOL1 APOL2 APOM APP APPL2 APRT ARCN1 ARF6 ARG1 ARHGAP1 ARHGAP18 ARHGAP45 ARHGAP6 ARHGDIA ARHGDIB ARHGEF12 ARHGEF7 ARL8B ARPC1B ARPC2 ARPC3 ARPC5 ARRB1 ARRDC1 ARSG ASAP1 ASAP2 ASL ASPN ASS1 ATIC ATL3 ATP1A1 ATP2A2 ATP2A3 ATP2B4 ATP2C1 ATP5F1A ATP5F1B ATP6AP1 ATP6AP2 ATP6V0A1 ATP6V0D1 ATP6V1A ATP6V1B2 ATP7A ATRN AZGP1 AZU1 B2M B3GNT2 B3GNT5 B3GNT8 BAG2 BAIAP2 BANF1 BASP1 BCAM BCHE BHMT BID BIN2 BLMH BLVRA BLVRB BMP1 BOLA2 BPGM BPIFB1 BRK1 BROX BSG BST1 BST2 BTD BTK C16orf54 C1QA C1QB C1QC C1QTNF3 C1QTNF5 C1QTNF9 C1R C1RL C1S C1orf116 C1orf56 C2 C3 C4A C4B C4BPA C4BPB C5 C6 C7 C8A C8B C8G C9 CA1 CA11 CA2 CA4 CAB39 CACNA2D1 CAD CALCOCO1 CALD1 CALML5 CALR CAMK2D CAMK2G CAMP CAND1 CANX CAP1 CAPN1 CAPN2 CAPN5 CAPNS1 CAPZA1 CAPZA2 CAPZB CARM1 CASP14 CASP3 CASP6 CASS4 CAST CAT CAVIN2 CBR1 CCDC91 CCN2 CCT2 CCT3 CCT4 CCT5 CCT6A CCT7 CCT8 CD101 CD109 CD14 CD151 CD163 CD177 CD2 CD226 CD247 CD248 CD2AP CD34 CD36 CD37 CD38 CD4 CD40 CD44 CD46 CD47 CD48 CD5 CD53 CD55 CD58 CD59 CD5L CD6 CD69 CD81 CD84 CD8A CD9 CD99 CDA CDC37 CDC42 CDC42BPB CDC50A CDH1 CDH13 CDH19 CDH23 CDH5 CDHR2 CDHR5 CEACAM8 CELA2A CELSR1 CEMIP CES1 CES2 CETP CFD CFH CFHR1 CFHR2 CFHR3 CFHR4 CFHR5 CFI CFL1 CFP CHL1 CHMP2A CHMP4B CHMP5 CHMP6 CHST13 CIB1 CILP CILP2 CKAP5 CKB CKMT1A CLCA1 CLCN3 CLEC11A CLEC1B CLEC3B CLIC1 CLIC4 CLINT1 CLIP1 CLIP2 CLTA CLTB CLTC CLU CMIP CMPK1 CNDP1 CNDP2 CNN2 CNP CNPY3 CNTN3 COL12A1 COL14A1 COL15A1 COL18A1 COL1A1 COL1A2 COL28A1 COL2A1 COL3A1 COL4A1 COL4A2 COL4A5 COL5A2 COL6A1 COL6A2 COL6A3 COL6A5 COL6A6 COLEC10 COLEC11 COMP COPA COPB1 COPB2 COPS6 CORO1A CORO1B CORO1C COTL1 CP CPB2 CPN1 CPN2 CPNE1 CPNE3 CPPED1 CPQ CPS1 CR1 CR2 CRIP2 CRISP3 CRKL CRP CRTAC1 CRYZL1 CSK CSNK2A1 CSNK2A2 CSNK2B CSPG4 CSRP1 CST3 CSTB CTDSPL CTSA CTSB CTSD CTSG CTSS CTSW CTSZ CTTN CYB5R3 CYFIP1 CYRIB CYTH2 DAAM1 DAB2 DAPP1 DARS1 DBH DBI DBNL DCD DCN DCTN1 DCTN2 DCTN3 DCTN4 DCXR DDAH2 DDB1 DDI2 DDOST DDX3X DEF6 DEFA1 DERA DIAPH1 DMBT1 DMKN DMTN DNAJA2 DNAJB2 DNAJC13 DNAJC3 DNM1 DNM1L DNM2 DNPEP DOCK10 DOCK8 DOK2 DOK3 DPP4 DPYSL2 DSC1 DSG1 DSG2 DSP DSTN DUSP3 DYNC1H1 DYNC1I2 DYNC1LI1 DYNLL1 ECE1 ECM1 ECM2 EEA1 EEF1A2 EEF1D EEF1G EEF2 EFEMP1 EFEMP2 EFNB1 EHD1 EHD3 EHD4 EIF2S1 EIF2S3 EIF3A EIF3B EIF3D EIF3E EIF3I EIF3K EIF3L EIF4A1 EIF4G1 ELMO1 EMILIN1 EMILIN2 EMILIN3 EML2 EML3 ENDOD1 ENG ENO1 ENO2 ENTPD5 EPB41 EPB41L2 EPB42 EPRS1 EPS15 EPS15L1 EPS8 EPX ERAP1 ERBIN ERMAP ERP44 ESAM ESD ESYT1 ESYT2 EXTL2 EZR F10 F11 F11R F12 F13A1 F13B F2 F5 F7 F8 F9 FABP4 FABP5 FAH FAM120A FAM151A FAM177A1 FAM234A FAP FASN FAT1 FAT2 FAT4 FBLN1 FBLN2 FBLN7 FBN1 FCAMR FCER1G FCGBP FCGR2A FCGR3A FCGR3B FCN1 FCN2 FCN3 FDPS FERMT3 FETUB FGA FGB FGFBP2 FGG FGL1 FGL2 FHIP2A FHL1 FHOD1 FKBP15 FKBP1A FLG FLG2 FLII FLNA FLNB FLOT1 FLOT2 FN1 FN3K FOLH1 FOLR2 FREM2 FRMD4B FSCN1 FSTL1 FTH1 FTL FYB1 FYN G6PD GABARAPL2 GALK1 GALNT2 GANAB GAPDH GART GC GCA GDF2 GDI1 GDI2 GGH GGT1 GGT5 GIT1 GLIPR2 GLO1 GLOD4 GLUL GMFG GMPPA GMPPB GMPR GNA13 GNAI2 GNAI3 GNAQ GNAS GNAZ GNB1 GNB2 GNB4 GNG10 GNG11 GNG12 GNG2 GNG5 GNPDA2 GNPTG GOLGA3 GOLGA4 GOLGA7 GOLM1 GOLM2 GP1BA GP1BB GP5 GP6 GP9 GPC1 GPI GPLD1 GPRC5B GPRC5C GPS1 GPX1 GPX3 GPX4 GRAP2 GRB2 GRHPR GRIPAP1 GRK2 GRK5 GRK6 GRN GSN GSPT1 GSR GSS GSTO1 GSTP1 GTPBP2 GYS1 H4C1 H6PD HABP2 HAPLN1 HARS1 HBA1 HBB HBD HBG1 HDHD2 HECTD3 HEG1 HGFAC HGS HHIP HLA-A HLA-B HLA-C HLA-DPB1 HLA-DRB1 HMCN1 HMCN2 HNRNPA1 HNRNPA2B1 HNRNPC HNRNPK HNRNPU HOOK3 HP HPR HPRT1 HPSE HPX HRG HRNR HSD17B4 HSP90AA1 HSP90AB1 HSP90B1 HSPA4 HSPA5 HSPA8 HSPA9 HSPB1 HSPD1 HSPE1 HSPG2 HTRA1 HTT HUWE1 HYAL1 HYOU1 IARS1 ICAM1 ICAM2 ICAM3 IDH1 IFI35 IGF2 IGF2BP2 IGF2R IGFALS IGFBP2 IGFBP3 IGFBP4 IGFBP5 IGFBP6 IGFBP7 IGL IGLL1 IGLL5 IGSF8 IHH IL1RAP IL6ST ILK IMPDH2 INF2 INHBC INHBE INPP5A IPO5 IQGAP2 ISLR ISOC1 IST1 ITGA1 ITGA11 ITGA2 ITGA2B ITGA4 ITGA5 ITGA6 ITGA7 ITGAL ITGAM ITGAV ITGB1 ITGB2 ITGB3 ITIH1 ITIH2 ITIH3 ITIH4 ITLN1 ITM2B JAM3 JCHAIN JUP KALRN KCTD12 KEL KIAA0513 KIAA1549 KIF2A KIF5B KLKB1 KNG1 KPNB1 KPRP KRAS KRT1 KRT10 KRT14 KRT16 KRT17 KRT2 KRT33A KRT36 KRT5 KRT6A KRT6B KRT77 KRT78 KRT82 KRT9 KRTDAP KTN1 L1CAM LAMA2 LAMA3 LAMA4 LAMA5 LAMB1 LAMB2 LAMB3 LAMC1 LAMC2 LAMC3 LAMP1 LAMP2 LAMTOR1 LAMTOR3 LAMTOR5 LAP3 LASP1 LBP LCAT LCK LCN2 LCP1 LCP2 LDHA LDHB LDLR LFNG LGALS1 LGALS3 LGALS3BP LGALS7 LGALS9 LGALSL LHFPL2 LIMS1 LIPC LIPG LMAN1 LMAN2 LMNA LMNB1 LNPEP LOC102723407 LOC102724971 LPA LPL LPP LRBA LRG1 LRP1 LRRC32 LRRC57 LRSAM1 LSM3 LSP1 LSR LTA4H LTBP1 LTF LUM LY6G6F LY96 LYN LYVE1 LYZ M6PR MACF1 MADCAM1 MADD MAGED2 MAMDC2 MAN1A1 MAN2A1 MAN2A2 MANF MAP1A MAP2K2 MAP3K5 MAPK1 MAPK14 MAPRE1 MAPRE2 MARCHF8 MARCKSL1 MARCO MASP1 MASP2 MATN2 MAVS MBL2 MBLAC2 MCAM MDH1 MDH2 MEGF8 MEP1A MFAP4 MFAP5 MFGE8 MGAT1 MGLL MIF MINDY1 MINPP1 MLEC MME MMP2 MMP9 MMRN1 MMRN2 MOGS MPO MPP1 MPST MRC2 MSN MST1 MTAP MTHFD1 MTPN MTSS1 MTTP MUC1 MUC16 MUC2 MUC5B MUC6 MVP MXRA5 MYCBP2 MYCT1 MYDGF MYH9 MYL4 MYL6 MYL9 MYLK MYO18A MYO1C MYO1G NAGLU NAP1L1 NAP1L4 NAPA NAPG NAXD NBEAL2 NCAM1 NCAN NCK2 NCKAP1 NCKAP1L NCKIPSD NECTIN2 NEDD4 NEDD8 NEXN NHERF1 NHERF2 NHLRC2 NID1 NID2 NIF3L1 NME3 NOTCH1 NOTCH2 NOTCH3 NOTCH4 NOTUM NPEPPS NPTX1 NPTX2 NRAS NRBP1 NRGN NRP1 NSF NSUN5 NT5E NUCB1 NUMA1 NUMB OAF OIT3 OLA1 OLFM1 OLFM2 OLFM4 OLFML3 ORM1 ORM2 OSTF1 OTUB1 P2RX1 P4HB PA2G4 PABPC1 PACSIN2 PAFAH1B1 PAFAH1B2 PAICS PAK2 PAPLN PARK7 PARVB PCBP1 PCBP2 PCDH12 PCDH18 PCDHGC3 PCMT1 PCOLCE PCSK6 PCSK9 PCYOX1 PCYOX1L PDCD10 PDCD6 PDCD6IP PDE3A PDE5A PDGFB PDIA3 PDIA4 PDIA5 PDIA6 PDLIM1 PDLIM5 PDLIM7 PEAR1 PEBP1 PECAM1 PEF1 PEPD PF4 PF4V1 PFDN6 PFKL PFKM PFKP PFN1 PGAM1 PGD PGK1 PGLS PGLYRP1 PGLYRP2 PGM1 PGRMC1 PI16 PI4K2A PIGR PIN1 PIP PIP4K2A PKD1 PKHD1L1 PKLR PKM PLA2G12B PLA2G4A PLA2G7 PLAT PLCB3 PLEC PLEK PLG PLIN1 PLIN4 PLOD1 PLTP PLVAP PLXDC1 PLXDC2 PLXNA4 PLXNB1 PLXNB2 PLXNB3 PM20D1 PNP PODXL PON1 PON3 POSTN PPBP PPIA PPIB PPM1A PPM1F PPP1CA PPP1R12A PPP2R1A PPP3CA PPP6C PPP6R1 PRDX1 PRDX2 PRDX4 PRDX5 PRDX6 PRG2 PRG4 PRKAA1 PRKACA PRKACB PRKAR1A PRKAR2B PRKCA PRKCB PRKCD PRKCSH PRKDC PRKG1 PROC PROS1 PROZ PRPS1 PRPS2 PRPSAP1 PRPSAP2 PRSS23 PRTN3 PSAP PSMA1 PSMA2 PSMA3 PSMA4 PSMA5 PSMA6 PSMA7 PSMB1 PSMB10 PSMB2 PSMB3 PSMB4 PSMB5 PSMB6 PSMB7 PSMB9 PSMC1 PSMC2 PSMC3 PSMC4 PSMC5 PSMC6 PSMD1 PSMD11 PSMD12 PSMD13 PSMD14 PSMD2 PSMD3 PSMD4 PSMD5 PSMD6 PSMD7 PSMD9 PSME1 PSME2 PSTPIP2 PTBP1 PTGDS PTGFRN PTGS1 PTPN12 PTPN23 PTPN6 PTPRA PTPRB PTPRC PTPRCAP PTPRF PTPRG PTPRJ PTPRS PTPRZ1 PTTG1IP PTX3 PURA PVR PXDN PYCR3 PYGB PYGL PYGM PZP QSOX1 RAB10 RAB11B RAB13 RAB14 RAB18 RAB1A RAB1B RAB21 RAB27B RAB2A RAB31 RAB32 RAB35 RAB37 RAB4A RAB4B RAB5A RAB5B RAB5C RAB6A RAB6B RAB7A RAB8A RAB8B RABEP1 RAC1 RAC2 RACK1 RAD23B RALA RALB RALGAPB RAN RAP1A RAP1B RAP1GAP2 RAP2B RARRES2 RARS1 RASA1 RASA3 RASAL3 RASGRP2 RBP4 RDH11 RDX RECK REEP5 RELN RETN RFFL RGS10 RGS18 RGS19 RGS6 RHOA RHOC RHOF RHOG RIPOR2 RIPOR3 RNASE4 RNF11 RNH1 ROCK1 ROCK2 RP2 RPIA RPL12 RPL13 RPL13A RPL14 RPL18 RPL3 RPL4 RPL6 RPL7 RPL7A RPL8 RPLP2 RPS12 RPS13 RPS18 RPS2 RPS23 RPS3 RPS4X RPS6 RPS8 RPSA RRAS RRBP1 RSU1 RTCB RTN4 RUFY1 RUVBL1 RUVBL2 S100A10 S100A11 S100A12 S100A4 S100A6 S100A7 S100A8 S100A9 SAA1 SAA2 SAA2-SAA4 SACM1L SAR1A SBSN SCAMP2 SDCBP SDF4 SDK1 SDK2 SEC31A SELE SELENBP1 SELL SELP SELPLG SEMA7A SEPTIN11 SEPTIN5 SEPTIN6 SEPTIN7 SEPTIN9 SERBP1 SERPINA1 SERPINA10 SERPINA11 SERPINA3 SERPINA4 SERPINA5 SERPINA6 SERPINA7 SERPINB1 SERPINB3 SERPINB6 SERPINB9 SERPINC1 SERPIND1 SERPINE2 SERPINF1 SERPINF2 SERPING1 SFTPB SFTPD SH3BGRL SH3BGRL3 SH3GL1 SHBG SHMT1 SIL1 SKAP2 SLA2 SLC1A5 SLC2A1 SLC2A3 SLC2A4 SLC30A1 SLC38A10 SLC3A2 SLC44A1 SLC44A2 SLC4A1 SLC7A1 SLC7A5 SLFN14 SMTN SNAP23 SNAP29 SNCA SND1 SNED1 SNRPB SNTB1 SNX12 SNX3 SNX6 SOD1 SOD2 SOD3 SORD SORL1 SORT1 SPARC SPARCL1 SPECC1 SPN SPP2 SPTA1 SPTAN1 SPTB SPTBN1 SRC SRGN SRI SSC5D ST13 ST3GAL6 ST6GAL1 ST6GALNAC1 ST8SIA4 STAB1 STAB2 STAM STEAP3 STIP1 STK10 STK24 STK26 STK38 STK4 STOM STRAP STRN STX11 STX12 STX4 STX7 STX8 STXBP2 STXBP3 STXBP5 SULT1A1 SUSD1 SUSD3 SVEP1 SVIP SYK SYTL4 TAGLN2 TALDO1 TAOK1 TAOK3 TAPBP TARDBP TBCA TBCB TBXAS1 TC2N TCP1 TEK TF TFF3 TFG TFPI TFRC TG TGFB1 TGFB1I1 TGFBI TGM2 TGM3 THBS1 THBS2 THBS3 THBS4 TIMP1 TIMP3 TJP2 TKT TLN1 TMC6 TMC8 TMED10 TMEM109 TMEM9B TMOD1 TMOD3 TMSB10 TMSB4X TNC TNFSF10 TNIK TNN TNPO1 TNXB TPI1 TPM1 TPM3 TPM4 TPP2 TPT1 TRAF6 TREML1 TRIM21 TRIM58 TRPC6 TSC22D4 TSG101 TSKU TSN TSPAN14 TSPAN15 TSPAN18 TSPAN32 TSPAN33 TSPAN9 TTN TTR TTYH3 TUBA1B TUBA1C TUBA4A TUBA8 TUBB TUBB1 TUBB4B TUBG1 TWF2 TXN TXNDC5 TXNL1 TYMP UACA UBA1 UBA7 UBASH3B UBE2D3 UBE2L3 UBE2N UBE2O UBE2V1 UBL4A UBR4 UGGT1 UGP2 UMOD UNC13D UNC45A UROD USP15 USP8 USP9X UTRN VAMP7 VAMP8 VAPA VAPB VASN VASP VAT1 VAV1 VCAM1 VCAN VCL VCP VIM VNN1 VNN2 VPS11 VPS13C VPS18 VPS28 VPS35 VPS37C VPS45 VPS4B VSIR VTA1 VTI1B VTN VWF WARS1 WAS WASF2 WDR1 WDR26 WDR37 WDR44 WDR81 WDR91 WNK1 XPNPEP1 XPNPEP2 XPO1 XPO7 YARS1 YES1 YWHAB YWHAE YWHAG YWHAH YWHAQ YWHAZ ZNF185 ZYX ZZEF1
